Gene lists read by software from the paper's tables and supplementary files (Rummagene). Names were converted to human gene symbols, whatever the organism studied; row order is not kept.

Genes (7): ALOX15B, CTNNA1, FKBP5, GSN, MDM2, NPM1, TBP
Column: ijms-27-00273.nxml-Table_1-Gene

Paper: PMC12785598
